Paper: PMC11784465
Gene lists read by software from the paper's tables and supplementary files (Rummagene). Names were converted to human gene symbols, whatever the organism studied; row order is not kept.

Column: mmc1.pdf-0-Unnamed_0; mmc2.pdf-8-Unnamed_0
Genes (11): COL4A1, COL4A5, LAMB1, LAMP3, NAPSA, NKX2-1, SFTPB, SFTPC, SOX2, SOX9, TP63
